Gene lists read by software from the paper's tables and supplementary files (Rummagene). Names were converted to human gene symbols, whatever the organism studied; row order is not kept.

Genes (8): ITGAX, MX1, IRF7, FOXC1, NFKB1, SREBF1, STAT3, HLA-B
Column: 41598_2024_Article_78011.nxml-Table_1-Biomarker_Type

Paper: PMC12106800
